Paper: PMC5303573
Source: Rummagene, which extracts columns of genes from supplementary tables. Genes are given as human symbols even where the study used another organism, and not in the table's order.

Column: v1.xml-TABLE_2-CandidateGenes
Genes (6): ERAP1 FCHO2 CXCL14 UBE2V2 TNFSF15 LACC1
